Paper: PMC11237873
Gene lists read by software from the paper's tables and supplementary files (Rummagene). Names were converted to human gene symbols, whatever the organism studied; row order is not kept.

Column: Table_2.docx-0-Codon_1
Genes (5): AGA AGT CAT GCA SERPINA1
